Source: Rummagene, which extracts columns of genes from supplementary tables. Genes are given as human symbols even where the study used another organism, and not in the table's order.

Genes (13): RPS13 RPS15 RPS27 RPS19 RPS23 RPS26 FAU RPS18 RPS24 RPS28 RPS21 RPS16 RPS25
Column: ANIE-64-e202503821-s001.pdf-0-Page_No

Paper: PMC12207359
